Paper: PMC9668748 (part 1 of 2)
Source: Rummagene, which extracts columns of genes from supplementary tables. Genes are given as human symbols even where the study used another organism, and not in the table's order.

Column: 41586_2022_5377_MOESM10_ESM.xlsx-PseudobulkExpression-ODC_genes
Caption: transcriptomic dysregulation identified with bulk RNA-seq (Fig. 4e–g, Extended Data Fig. 9, Supplementary Data **8**)  Meta-data and summary results from snRNA-seq profiling of ASD and control subjects across 3 brain regions (PFC, Parietal, Occipital cortex). Cluster definitions, UMAPs, and summary statistics from cell-type-specific differential expression analyses
Genes (2363): RRBP1, SPOP, AFF1, OCIAD1, UBE2G2, SLC30A9, HEPACAM, ERBB4, NUDCD3, MICAL3, ZNF704, HSPA12A, CLCN3, ADIPOR2, CPQ, BCKDHB, INVS, TTLL7, NECAB1, DCAF8, DENND1A, KAT2B, ANKRD26, LGR5, PAQR8, STXBP5L, EZH1, SH3RF1, ADD1, TRPM7, OGT, CRYAB, SEC63, MAST4, ITSN1, SLC5A11, TENT2, LRRC4C, SLC6A1, NELL2, MTUS1, PUS7L, ARMH4, ZFR, HDAC4, SS18, HCN1, WIPF1, EPS15, GSN, ZNF407, ZC3H13, QTMAN, ATP6V0C, CERS4, ODF2L, SLK, CCNY, SORL1, EXOC6, GLCE, ACAP3, RBFOX2, GRIA2, SNX30, EIF1, LUC7L2, NRGN, BIN1, ACACA, UBE2G1, PIP5K1A, NLGN4X, FRYL, C12orf76, BNIP3L, FBN1, SAMD12, NLGN1, AVL9, ALG13, PIK3C2B, ZFC3H1, ABCD3, B3GAT1, AMD1, PGAP1, ANKRD28, PRP4K, GPATCH8, NECTIN3, CDKL1, FAM177A1, DAB1, MYO1D, PTPRK, UBE3A, RBM6, DPF3, ITGAV, MYO15B, KIAA1217, USP14, CDC14B, ARIH1, KLF9, INTS6, TMCC1, TRIM59, CBFA2T2, NF1, SBF2, TRAPPC9, ZNF146, FUT8, PPHLN1, ELAPOR2, TBCK, CTNNA2, PARN, SCGB2B2, STMN4, CCSER2, MED13L, ZKSCAN1, SRGAP2, SPAG9, DUSP16, ARID4B, CHD6, PHLPP1, FAM133B, LTBP1, SLC35E3, MTMR2, PLCG2, PRPF40A, PPFIA2, ARHGAP22, PLPP3, FOXK2, MT-ND5, GAPDH, SDCCAG8, SLC9A9, UPF2, CDK5RAP2, GLS, SYT11, PPP1R12B, XPO7, ARHGAP32, PAAF1, NAP1L1, MDGA2, STOX2, PHF20, NEGR1, ZMYND8, TECPR2, PCDH7, COBL, SMC5, STT3B, TECR, HIVEP3, FBXO42, GRID2, SCFD2, PIAS2, VPS41, COP1, OSBPL9, PREPL, XRRA1, ADGRL3, DENND11, USP34, ANKRD10, DDX5, KIF1A, ATP9A, NEDD4L, ERMN, EMC2, TRMT11, TPR, CSDE1, PRPF38B, FAM222B, ATM, EPM2AIP1, CPOX, RNF220, KIAA0319L, FAIM2, HNRNPA2B1, CDK19, ARMC8, KDM5A, MFAP3L, PPP2R5C, ARPP21, ATF7, CADM2, ATG7, PRRC2C, OFD1, FCHO1, UBC, WDR70, GRIA3, IGSF11, REEP3, GLG1, CCDC66, C9orf85, FAM171A1, APPBP2, KIAA0930, ARID2, DYNC1H1, MLLT3, ST3GAL3, ZNF655, TUT7, MED27, DYSF, RNF13, MAML3, RNF216, ATP2C1, WDFY3, PAPOLA, IKZF2, NKTR, KHDRBS2, PRDM2, APC, COMMD1, PLEKHB1, RAF1, DLGAP2, SQSTM1, APOD, LAMP2, SHROOM4, MAP1B, CNNM2, SCLT1, NFE2L2, SNTG1, CNTNAP5, PHACTR1, CLASP1, SESN1, RFTN2, CLK1, TAPT1, OXR1, AIG1, ARGLU1, LIMS1, ARID1B, SLC44A1, TSC22D3, FOLH1, SMCHD1, RABGEF1, ERBB3, TTLL5, ARNT2, EEIG1, LRRC8D, ARHGEF2, CCNL1, PI4KA, EEPD1, PCSK6, PLEKHG1, FBXW11, PTGES3, GKAP1, AEBP2, TANGO6, NSL1, HIVEP2, PALM2AKAP2, ECPAS, PHTF2, CYLD, RAB1A, PUM3, ZNF708, RAP1GDS1, NAV1, HIPK3, MT-ND3, ADNP, RPS6KC1, PON2, TNRC6A, TERF2IP, USP32, MBNL2, ABHD17B, SECISBP2L, CUL4A, SLC31A2, SNAP91, APPL2, TATDN1, PTBP2, MVB12B, TCP11L2, RPL28, RNF115, PLD5, SMARCA2, ACTN2, BRD10, ARHGEF10, IL1RAPL1, TOP2B, TTBK2, CAMKMT, APP, TBCD, RCOR3, MEF2A, LRCH3, TASOR2, ASXL2, ZER1, HMGN3, ZSWIM6, ZZEF1, MLLT10, CD47, PCNX2, NFAT5, NEK3, MTDH, ZBTB38, PRKD1, APBA1, ZHX3, CMIP, ATF7IP, HNRNPR, DCAF5, RBL2, HACE1, NAV3, PACS2, DNAJA1, TACC1, DNAAF9, FAM228B, COL4A5, CADPS, RPL13, CERCAM, TFDP2, TCF12, IQSEC1, PRKCB, PRKDC, PLCB1, MAN2A1, PDK4, CRTC3, SMG1, ATP9B, ZCCHC7, BOK, METTL25, ASAP1, DLGAP1, TCF25, CCDC7, TMEM245, ATXN2, PTPRA, NUBPL, LMBRD1, CNOT4, MAT2A, ATL1, ASTN2, DYRK1A, CASD1, TUT4, GLUD1, FRY, USP8, ABCA2, HUWE1, UBE2D2, ANO4, BORCS5, ANAPC5, DNER, USP33, FANCL, CENPP, VEZF1, CDYL, SLC25A27, MCPH1, UTY, SERINC1, BCAS1, SENP6, ENOX1, BABAM2, IDS, PIAS1, MYO1E, CUEDC1, CDH20, ZNF37A, ANKIB1, SNRNP70, FAM120A, MAP1A, DDX46, CTNNA3, ATP8A1, RAPGEF5, PRKCQ, HNRNPH3, CLTC, RASSF4, PCNX1, HERC2, LARS1, YTHDC1, SOX2, GLDN, ARID5B, YWHAZ, CAMK2D, ZNF608, GOLM2, ITGA2, ZFAND3, CBLB, YWHAE, ZFYVE16, DYNC2H1, CDC42SE2, CNTNAP2, SNX29, PDE8A, LENG8, SREBF2, FBXW7, HDAC9, MAGI1, EEA1, KLC1, AGFG1, NAP1L4, GRAMD2B, UBE2E3, MBOAT2, ZNF718, SPATA13, MYCBP2, CDH12, SEMA3C, SFSWAP, GBF1, TET2, SECISBP2, SNX9, USP9Y, GRM3, MSRA, STXBP5, TRPC4AP, SH3TC2, PLCL1, EEF1D, PDS5B, PPP3CB, MGA, RAD51B, AFDN, HDLBP, RFX7, RYR2, TBC1D5, ZMYND11, TSPAN15, EVI5, SEPTIN8, NTRK2, CDC42BPB, SH3BP4, DYNC2I1, CBR1, TANC1, NAA25, WASF2, ZBTB20, KIAA1328, RTN3, VPS53, ARFGEF1, POU3F3, SETX, CA2, CAPN3, STARD13, SMARCAD1, KMT2C, TRIM9, FEZ2, PPP2R3C, LONP2, CORO2B, ABHD6, TM9SF3, TNPO1, NAA35, VPS50, DNM2, RABGAP1L, MYT1L, RASA2, POC1B, HOOK3, GPM6A, DNAJC6, PBRM1, CRBN, ZC3H6, SLC38A2, PRNP, KANTR, SYNRG, BRWD1, PRKN, RHOBTB3, RAB21, PSD3, IQCK, RABGAP1, WDR59, HNRNPDL, ROBO1, MYSM1, CTNNA1, CTBP2, CNP, SYT9, ATRX, PAN3, BCL2, TPP2, CLEC16A, ACSL4, WHRN, XRN1, RALGAPB, TMEM59, CXADR, FMN2, SPART, CCDC91, DDX6, NRG3, RALYL, GAPVD1, PTPRE, ATR, OPCML, CEP350, INSR, PAG1, SLC27A1, ACTN4, PLEKHM3, CREB1, PCLO, TRIP12, PTPRF, DYNC1LI2, RBM5, MECP2, SEMA3B, PSMD1, FBXO11, PTMA, DAAM2, TAF1D, CLDN11, PAXBP1, PABPN1, LUC7L3, SMIM14, TTC3, HERC3, RAP1A, JAKMIP3, MGAT5, CXXC5, MARCKSL1, ARHGAP21, RASAL1, EVI2A, BBS9, RAB11FIP3, RORA, RGCC, AMPD3, AGO2, HERC1, RTN4, MSI2, STAT5B, HNRNPH1, HNRNPL, USP31, MIGA1, CELF1, ZHX2, CD46, NDE1, ARHGEF37, NDUFAF6, AHCTF1, FAM222A, WAC, DNAJB6, SH3YL1, ZDHHC14, CMSS1, WDR11, PTEN, TMBIM6, GIPC1, RFX3, STX7, PDE4DIP, RDX, ADGRB3, KPNA4, GAREM1, PTPN12, SETD2, DIPK1A, SCN2A, HDAC8, ATG4C, CSRP1, LARP1, BBS2, NALF1, AMBRA1, MBD5, GTF2I, PBX1, MEIS1, PPP1R14A, TCERG1, ATRN, PHC3, PDE10A, RAB30, LINGO2, UBR2, CHD2, VRK2, RALGAPA2, DGKB, MAP4K3, LHPP, PCGF5, ACTB, NDRG2, SPG11, CDKL5, MAL, NBEAL1, KIF13B, EIF5, RBPJ, CHST3, ABCA5, AKAP6, PIBF1, FCHO2, CCSER1, TSC22D1, ADAM12, FUT9, HHATL, UNC5D, UACA, ZNF483, YTHDC2, EVI5L, SOX10, LAMP1, ANKRD44, DHX9, BTBD7, USP15, SNX27, KCNMB4, TPPP, ZBTB16, ADGRL2, BACH2, ADARB2, HAPLN2, PCMTD1, DNMT3A, TMCC2, SNX1, TMEM64, DCLK1, PUM2, THRB, PDE4D, CCP110, STAG2, NEMF, KIF21A, PPP6R2, FGD4, WSB1, ABI2, UBE2D3, SEC31A, STXBP3, KIF5C, FOXP1, HSPA1B, ZRANB2, USP40, GRIN2A, FOXO3, C10orf90, TMEM135, ERC1, FMNL2, VPS35L, ASIC2, SIL1, MAPK10, BLTP1, ANKRD12, CDK6, MKRN3, MT-CO3, FNBP4, CTNNB1, HSP90AB1, NUP214, MTERF1, IVNS1ABP, UGT8, TNRC6B, CEP85L, ICE1, DNAJB14, STAT2, MT3, TUBB4A, PER3, PURA, TCF4, SASH1, DCC, FAR1, ERI3, PLS3, SLC22A15, FRMD4B, SFPQ, ABCA8, LRRFIP2, STAU1, KDM2A, AKT3, CHCHD3, NLK, KAT6B, PIEZO2, MAP4K5, DENND2A, UMAD1, NDFIP1, ANKH, SPTLC2, ANKRD36B, FIP1L1, LMF1, CACNA1A, MDN1, DCAF6, NEO1, PICALM, ATP2B4, MT-CYB, KIF5B, CLU, PALS1, SMC6, GATAD2B, ADK, KCNMA1, LPP, DYM, PCF11, CHRM3, ELF1, TRIP11, SUPT3H, DNAJB2, DNM3, ATE1, DTNB, CYP7B1, LUC7L, CDK17, RECK, MACF1, ELP4, GPRC5B, FER, NOVA1, FDFT1, GRM7, SAMD4B, STK3, DNAJB1, PLLP, SH3PXD2A, HSD17B4, DPYD, MGAT4C, DENND5A, FBXO32, PIKFYVE, APTX, NCOA1, PPP3R1, RALGPS1, ATP8A2, VSTM2B, SMAD5, YIPF4, CLASRP, ARFIP1, CAMK1D, AGBL4, NR3C2, EXOC5, RB1CC1, RSRC1, INO80, PPM1B, PPP1R9A, ANLN, MORC3, RC3H1, TMEM230, SOS1, CSPP1, LRRC7, NR3C1, TMED10, SNAP23, FAM135A, FAM193A, CALM2, LRRTM3, CCAR1, ANKHD1, XYLT1, GLUL, ACIN1, RAB3GAP1, STARD9, GPR37, CSMD3, RNF217, FTCDNL1, ATXN10, PGBD5, KPNA3, SLC8A1, RICTOR, JMJD1C, SMURF1, TMEM131, CAPS2, SPTBN1, ENAH, TLK1, NCOA6, SH3GL3, TBL1XR1, PDSS2, GRIK2, ARHGAP17, IFT88, SON, NIPBL, PAIP2, DST, NRF1, RPS6KA5, RPRD1A, LATS1, TMEM181, CREB3L2, NCOR2, FTH1, MBNL1, TLK2, TYW1, KLHL2, RSRP1, STXBP6, RETREG1, USP48, TRA2B, USO1, GAB1, TAFA1, PTK2, CARNS1, MACO1, FIGN, INF2, RANBP2, STX8, KLHL24, ZFHX4, TRAPPC10, HERC4, ERBIN, TIAL1, EIF3E, PPIG, UBA6, ZNF33A, REV3L, CDC42BPA, ATP11A, KCNH8, TAOK1, MT-CO2, CNTN2, HSP90AA1, HNRNPC, NRIP1, MBP, SH3D19, ZNF365, PRMT3, CNTN5, DEPTOR, MAP4, ELMO1, CDH2, ABCG1, TRIM33, TANK, SPARCL1, SSH2, VPS13B, UBN2, PPFIBP2, TAF1, TMCC3, SLAIN1, RNGTT, RNPC3, LRRC8B, ZMYM4, URI1, FAM171B, APOLD1, REPS2, DENND5B, UBQLN1, DIP2A, DPYSL2, SNAP25, NFKB1, C1orf198, TMEM178B, CALM1, NUMB, HLCS, SRRM1, CRYL1, U2SURP, ZCCHC24, MAPK8, BMPR2, YPEL2, PHACTR3, FAF1, LYPLAL1, PPP3CA, CALD1, FBXL20, PSME4, FBXO21, TXNIP, EHBP1, BTAF1, CORO1C, CPEB2, RIF1, DHX15, PHF3, PEAK1, TMTC2, UBE3C, IQCJ-SCHIP1, LCORL, RASGRP3, CUX1, NSD3, GABPB2, H2AC6, GATM, FGFR1OP2, AGO3, MTSS1, SELENOP, ZNF397, DRC8, ARHGAP5, MOSMO, GNB1, XRN2, ELP2, PTP4A2, OSTF1, POLR2J3, EML2, SPEN, STRN, USP24, R3HDM2, RALGDS, SPIDR, AKAP10, SGCE, DMTF1, FXR1, GRIN2B, CDK12, RALY, ARHGEF12, PREX2, UBE2E1, NSD2, MARK2, OTUD7A, KIF6, FOXJ3, GRM5, KIRREL3, CLCN4, EFHD1, TAX1BP1, TMEM132D, YLPM1, CPEB1, CDH8, PHF14, JAZF1, NCAM2, KHDRBS1, RAB11FIP4, SPATS2L, KDM4C, KCNQ5, HS6ST3, KCTD8, RIN2, ACAP2, HNRNPM, RAB11FIP2, PKP4, RAB40B, PIK3C2A, CPM, SLC23A2, ZNF644, TRPS1, ZBTB37, ROCK1, RILPL1, TAFA2, PKD2, NSRP1, KCNH7, IWS1, CLIP4, ERCC6L2, ATXN1, RPAP2, MXI1, PDE7A, INO80D, KANK1, STAG1, CPD, MTURN, PJA2, CNTNAP4, HSPD1, FOXO1, ATP2A2, BIRC6, FTL, PLEKHG3, PLEKHH1, SPIN1, ITPKB, ZDHHC9, NICOL1, EIF5B, CPLANE1, TBL1X, CALN1, TSC22D4, CDH19, SMOC1, CASK, ANAPC10, MON2, SLC25A13, SLC35F5, ZNF506, EXOC4, HACD2, RASA1, PPM1L, PBX3, FOCAD, INSYN2B, ZNF277, RASGRF2, CPEB4, LMTK1, HSP90B1, ABHD12, PPM1H, EP400, TRA2A, DNAJC1, RASAL2, DISC1, FGF14, SLC4A10, ICE2, TMTC4, SLC25A26, SHPRH, AFG2A, KCTD16, NCOA7, LRRC63, ZXDC, ZNF780B, KATNBL1, ITFG1, KIZ, RAD50, MDM4, RHOT1, ZNF248, EPC2, FBXL5, IL6ST, UBR5, ZNF536, CEP95, APBA2, FNDC3A, RNF169, EWSR1, SHB, INPP1, USP25, STX16, ZBED5, PLAAT3, APBB1, FYN, ZBTB35, MOB3B, CWC27, LRRTM4, RNF38, WWP1, SLC20A2, KIF13A, TMEM260, ZBTB7A, WWP2, HIBADH, NPHP3, OGA, HECTD1, NFASC, POLK, LMO4, ACSL1, CYB5R4, ATP10B, TMEM132B, FUS, RALGAPA1, SPATA6, ABCC5, LTN1, FUBP1, SSBP2, RTTN, CWF19L2, KCNQ3, PRTFDC1, PPP6R3, RANBP17, TTC14, RBM39, MOSPD2, BCAS3, TTC19, GALNT6, ARHGAP26, PPM1K, TAF3, FBXL17, MAPKAP1, WASHC4, TTC7A, EVL, LRFN5, GNAQ, TBC1D22A, PLXDC2, MRTFA, NSMCE2, KCNH1, WASHC5, GOLGA4, RNF144A, ZNF654, RCAN2, TANC2, COL9A2, SHC4, CUL3, WNK1, TTC17, AK3, PPP3CC, RGS7, MARK3, LSM14A, CAMTA1, SF1, EVA1C, RAB2A, SRGAP3, SOS2, VWA8, KIAA0232, SUN2, SEMA5A, SERPINI1, ZNF451, MAN1A2, RNMT, ULK2, FGF1, SLC13A3, ZNF532, GSK3B, TTYH1, LDB3, SGK1, ERP44, XKR6, GDAP1, SLTM, RAB6A, HTRA1, SLCO1A2, SLC25A29, DAPK2, ATXN7L1, ITSN2, GCC2, CAPZA1, IQGAP1, SORCS2, MTCH1, CCNT2, TF, KMT2E, SCAPER, ZNF493, NEK1, SND1, SCAF8, ELF2, DOCK5, GIGYF2, NALCN, CBFB, TSGA10, MT-ND4L, PLD3, SRSF4, PRRC2B, TBC1D32, ALCAM, TFCP2, FBXO7, NCOA2, SLC11A2, ARMH3, CSRNP3, ITGB8, ARHGAP35, YWHAB, SKIC3, KIAA1958, LANCL2, RBBP6, RAB28, CLMN, RNF130, GPATCH2L, BRAF, RAPGEF3, ITPRID2, LNPEP, PRKRIP1, TSLIG1, CHORDC1, ADCY5, CDK18, WASHC1, PWWP2A, DENND4A, CUL1, TIAM1, LRP1B, SLC22A23, MOG, UBL3, TFEB, OSBPL1A, FOXN2, ATF2, PRRG1, PPFIA1, MICU1, TOGARAM1, MAP2K4, DOCK1, USP54, ZNF148, DIP2C, PCDH17, MYO9B, RBM33, DSCAM, MAP4K4, LARP4B, R3HDM1, NCOR1, ARL8B, SYTL2, EPS8, FAXDC2, CEP192, FGF12, MAPK14, HTT, TAOK3, DPH6, GPHN, ANKRD13C, SHOC2, ARL17B, TJAP1, SCFD1, KALRN, MNAT1, RAB7A, LDB2, PPP2R5A, PPP2R2C, FAM53B, NASP, CNTN1, AFMID, NSD1, HECTD4, METTL15, ACER3, KLHL5, ZNF83, NSUN6, COL16A1, SLMAP, CACNA2D1, REPS1, AK5, CREB5, BAZ2B, TARS3, LSAMP, ANKS1A, SMARCA5, TTC28, SVEP1, PIGU, GCA, PRH1, GNAO1, AP1S2, AFTPH, WDFY2, TJP1, WDR44, TMEM232, ZNF292, BOD1L1, IGF1R, GARNL3, SLC24A2, MICU2, SEC24B, CREBBP, CDC27, SH3PXD2B, CLIP2, UHRF2, PLD1, SCAF11, SGK3, TNRC6C, SEL1L, GANC, CSTPP1, TMEM123, XPO6, GNAI1, TIAM2, SENP7, DHX36, DENND6A, ROBO2, MFSD11, THOC1, SLC38A9, MYO6, YEATS2, RLF, MPRIP, BBX, MLH3, STIM2, HIBCH, ITCH, ANKRD36, ALMS1, NFIB, BACE1, GNG7, SETD5, ENPP2, EPB41L1, PRKCZ, ELAVL3, BICD1, DMXL2, TMEM87A, EPN2, POLA1, ATP2B1, SIPA1L3, HNRNPD, KIF16B, SGCZ, KANSL1, ZDHHC20, RGL1, SNX14, EPC1, SIK3, SENP5, KIAA1755, TRAPPC12, RHOU, RSBN1L, EPB41L2, SPOCK3, KLF13, RTN1, ATRNL1, MIER1, ZNF518A, C21orf91, USP47, SNX6, KIAA0586, TMEM235, FRS2, IMMP2L, EMSY, MTMR7, ZDHHC17, APLP1, MINDY2, CDK14, NAV2, TMEM98, HNRNPA3, SEMA6D, RBFOX1, AMER2, ZFPM2, RHBDD1, AP2B1, KCNJ2, CSNK2A1, PEX5L, GPBP1, EXOC6B, VGLL4, RUFY2, PIK3C3, SEM1, SOBP, CAPN7, GALNT1, MDM2, DIXDC1, SREK1, RABEP1, POLR2F, SF3B1, SPG7, ENOX2, OPALIN, ANXA4, MORF4L1, NUAK1, PXK, RNF111, C6orf62, GREB1L, CLIC4, SVIP, SMARCC1, ELL2, SH3KBP1, NAIP, EYA3, ASH1L, SPP1, TMEM63A, AKAP9, MICU3, SMYD3, MT-ND1, SH3GLB2, FRMD5, SERINC3, SIPA1L1, KIF3A, PTPN11, PUM1, AGTPBP1, SORBS1, LRP2, UNC79, ITM2B, CHRM5, ELOVL6, RELCH, TRPC1, CTTNBP2, OLIG1, PNN, SRSF5, GLCCI1, GRIA4, ADSS2, MYRF, KPNA1, ZNF706, PPP2R2A, MTR, RERE, DYNC1I1, ST3GAL5, PTPRS, PWWP3A, EXOC1, UGGT2, ZNF652, PPFIBP1, SRSF11, RBM25, WDR33, HBP1, WAPL, AMOTL2, KIF2A, SOX5, CELF2, CSMD1, MAPK6, ATP1B1, RESF1, PPP1R21, MAP3K13, MAP3K4, SLC12A2, SGIP1, NFIC, CAST, PMP22, UGP2, HBS1L, CDIN1, ZNF638, ASCC3, OSBPL8, CRYBG3, TRRAP, SRCIN1, PPP2R2B, TLN2, SCAI, ZMAT1, MTMR10, CDK13, DYNLL1, SORT1, DGKI, DPP10, PRMT2, MYO5A, PTPRG, SLF2, MIB1, PSIP1, CACNB4, GAB2, NXPE3, EEF1A1, NIPAL3, LPAR1, PIP4K2A, LIFR, UBE2E2, ZCCHC2, SLX4IP, LRP6, MED13, GCLC, ZRANB3, PIK3CA, AKAP11, TMEFF2, PTPN4, RPRD2, KIDINS220, MSH3, GPM6B, FNIP1, MEGF9, NDUFA10, KCTD3, TRIM2, TBCA, SYNE1, CNKSR3, GATAD1, NFATC3, CHD7, ITPK1, NRCAM, GALNT13, SEPTIN7, ASB3, RPS6KB1, GTF2F2, FGFR2, VEZT, TOM1L2, PTAR1, RFC1, ROCK2, RAB3IP, PDZD2, CANX, ESRRG, VTI1A, NKX6-2, ZNF91, PPP2CB, COA1, TSC22D2, KAT6A, NDRG1, ZNF800, GPR137C, ARFGEF3, RAB3GAP2, ANK2, CACNA2D3, PRIMA1, APBB2, PAK2, WDR41, LIN52, LYST, STRN3, ARB2A, FARS2, DPYSL5, NUP58, C2CD5, RIMS2, ZSWIM5, ARID4A, CDH18, MAP7, SPECC1, ANKRD11, DAZAP1, AGPAT4, MCCC1, HECW2, SRPK2, FERMT2, PROX1, TMEFF1, SLIT2, HMBOX1, RPS6KA2, SYT14, TENM2, EHMT1, TJP2, MAGI2, SGTA, UBE2W, NAPEPLD, ADAMTSL3, HIP1R, HP1BP3, PTPDC1, LIPA, GALNT7, SFMBT2, PRR5L, EDEM3, CCDC144A, ACSL3, CNDP1, GOLGB1, KLHL42, FBXL7, CDC73, NPAS3, TMEM144, CDH13, KLHL4, RNASE1, RHOBTB1, DSE, PIK3R1, CNTN4, L3MBTL4, TTLL11, RSF1, BAZ1B, MRPS31, MAP2K5, ANKRD18A, ERC2, UBE4A, XKR4, HSPA9, UBXN2A, XPO1, KIF1B, GRIK4, CYTH1, PPP1R16B, ZNF280D, NFIX, NAA16, NBAS, TAF15, ETNK1, SLC39A11, PPP4R2, MT-ATP6, CCNH, ATP6V0A1, DCUN1D4, RASSF2, CSNK1A1, POGZ, HMGB1, AKAP8L, GNAS, ROR1, DIS3L2, IFT80, MAPT, KNOP1, PLPPR1, HIPK2, RBMX, BTBD9, COG5, BMERB1, PLCL2, HYCC1, FCHSD2, UNC5B, UBE2H, FRMPD4, ATAD2B, BMPR1A, MAP2, SAMD4A, CCNI, SLC1A2, DMD, CPPED1, LDLRAD3, DBNDD2, CD22, BCL2L1, ZNF438, PADI2, VPS8, NT5C2, UBR1, TTC7B, TRIO, CCDC88A, ZBTB44, ARIH2, EIF4G3, FAM13C, ILKAP, FARP2, KPNB1, CCDC122, ZC3H14, ZNF207, SEMA6A, MRPS5, MAPK1, TRAPPC8, MT-CO1, PDS5A, RAB10, SIRT2, ADORA1, OTUD7B, PARD3B, TIMP2, MACROD2, UBR3, MPC1, MT-ND2, SCD5, RPTOR, PLXNB1, HELZ, TP53TG5, CHIC1, CTTN, ASXL3, VPS54, ADD3, DDX17, CREBRF, METTL16, CIRBP, FAM107B, CDKAL1, MORF4L2, NAALADL2, WASF1, TMC7, SACS, PEBP1, SPIRE1, ELOVL7, ACBD6, ARHGEF7, MAP3K7, MYO9A, PAFAH1B1, PHC2, BICRAL, NR2C2, NCKAP5, SIK2, PDE1C, FAM168A, PPP2R5E, CHSY3, THADA, OSBP2, SPPL3, PSAP, SMG6, ANAPC16, SAFB2, ZNF24, USP22, S100PBP, ADAM22, MPDZ, CCPG1, SEPTIN4, CTNND2, PRR14L, RIMS1, TUG1, MBTD1, MOBP, CEP97, ATP11B, NDFIP2, PTPN13, SGCD, VPS13D, ANKRD36C, CADM1, ZDHHC21, SGMS1, JAK1, IRF2, NRG1, TNIK, RANGAP1, TRMT13, PCCA, DZIP3, PPP1R12A, ST6GALNAC3, AAK1, IBTK, LANCL1, ANK3, JAKMIP2, COPA, NPC1, DYNC1I2, MTREX, ENOSF1, PTPRD, GPBP1L1, HPRT1, AGAP1, ARHGAP23, RASGRF1, PNISR, VAPA, MAML2, SV2B, DOP1A, CAMSAP2, SERINC5, STAU2, FRMD4A, OPA1, TAB2, NBEA, WDR20, DTNA, ARL6IP5, HNRNPU, EXT1, UVRAG, TRIM24, ELOVL5, CCDC82, FKBP5, PCBP2, AFF4, FTO, CHD1, CDK8, SPRED1, CD9, SNX24, G3BP1, ST18, PCMTD2, PRKAR2A, KCND2, SLC4A8, NTM, PHYHIPL, THRAP3, ANKAR, TMEM132C, KDM6A, EXOC2, ZEB2, CENATAC, BRSK1, PDE1A, CERT1, PLEKHA1, ATG13, ZBTB1, FBXW4, ATF6, TESK2, MAPRE2, ZNF609, SUGT1, ABTB2, HSPA1A, LPGAT1, VAMP2, TSEN15, ZNF462, CEP170, CAB39, PLA2G4C, NKAIN2, CAPZB, SRRM2, GRB10, ZMYM5, KTN1, LRRC1, CNOT2, SYNDIG1, NUMA1, SYNJ2, CFLAR, NDUFS1, HHIP, ZMYM2, AUTS2, NCAM1, FNIP2, SMAD2, BPTF, NRXN3, CRADD, MAP3K2, LRIG1, GRID1, MAST3, TMEM117, CHN1, MTCL2, SEMA4D, MAPK8IP3, TMEM14B, PRUNE2, DSCAML1, STK39, RB1, PPA2, PLP1, TASOR, MFSD6, PPP4R3B, ACSS2, AGPS, FAM120B, FAM13B, OLA1, DENND4C, C1GALT1, S100B, PHF20L1, PLEKHA5, TSPAN5, TBC1D15, TMOD2, CHKA, SNX13, TTC21B, NFIA, KMT5B, DCAF10, CFDP1, HSPH1, SELENOW, CSMD2, TBC1D12, UBE4B, TTL, ARAP2, ZNF827, SPAST, SSBP3, N4BP2L2, MEGF10, WDR7, DOCK3, LARGE1, FHIT, SEC14L5, HNRNPK, GPI, UBE2K, JAM3, CECR2, DIP2B, RAD21, ATG2B, AHCYL2, GALK2, YWHAG, SCARB2, KAZN, MCF2L2, THOC2, CLSTN1, FA2H, UBE2R2, KLF7, ASPA, CPEB3, PRKCA, LRP4, PIGN, MINK1, LIMCH1, AHI1, AUH, MPHOSPH8, ACYP2, VPS13C, DMXL1, REV1, POU2F1, LRBA, DIPK2A, NFX1, PCCB, NCKAP1, LSS, TRIM44, ATOSA, SARAF, XPO4, CTDSPL2, PKN2, KMT2A, NUCKS1, QKI, CUL5, PCDH9, PCM1, SNCA, MT-ND4, CKB, NCBP3, ARHGAP1, NUFIP2, LCOR, SLC1A3, PDCD6IP, PHIP, CHD9, STMN1, TEAD1, NRXN1, BTBD8, TCF20, NIN, TULP4, PTGDS, DDHD1, PAPSS1, FNBP1, TIA1, FAM124A, COMMD10, RBM26, P2RX7, SEC62, TNKS, DICER1, CAMK2N1, ADAM10, PNPT1, GLTP, ZNF189, NLGN4Y, DNM1L, HIP1, TMEM184B, KLHL32, PREX1, ANKS1B, SEPTIN2, SCD, SHTN1, PSEN1, HEATR5A, SRGAP1, AP3B1, CLASP2, PTPRJ, DPP6, PRKACB, RUFY3, FBXL4, UBE2Z, STAT3, CPSF6, PIK3CB, UPF3A, PHLDB1, ST7L, PDE4B, FOXN3, SMAP1, MYO18A, RAPGEF6, RAPGEF2, EDIL3, SNX19, LHFPL6, PHF21A, ST13, CDS2, UBXN4, ABL1, COLGALT2, DLC1, NPEPPS, GPSM2, ABL2, TOB2, CBR4, AASS, WRN, PHACTR4, WDPCP, USP9X, MITF, MEF2C, PPP2R3A, CD55, ZNF721, VMP1, PHKB, LRPPRC, SYT1, NAA15, BTBD3, KANSL1L, UNC5C, MEIS2, FEZ1, ASXL1, XRCC5, PPP4R1, DCUN1D1, CTIF, TUBA1A, KLHDC1, NINJ2, RYBP, CHD4, GABRB2, GAS7, MKLN1, AOPEP, EPB41L3, QDPR, RPL37A, KLHL3, TPD52, UBE2B, TMEM165, LDLRAD4, DOCK10, TET3, CYP27A1, PTN, CLDND1, JARID2, SLC25A36, BRD4, KRIT1, PSPC1, PLPP1, DOCK9, SMAD4, HS3ST5, CPNE2, JUND, DLG1, CENPC, AP1G1, TLE4, CEP290, ENDOD1, EP300, PRKCE, TTYH2, TDRD3, ANKRD17, KCNIP4, WWOX, SPOCK1, YWHAQ, SPECC1L, BDP1, BCLAF1, MAG, BTRC, SUMF1, MFF, ARID1A, MTX2, LAMA2, CYRIB, DLG2, NRDC, NEK7, APIP, KHDRBS3, SESTD1, NT5DC1, SLCO3A1, RFFL, MRTFB, DOCK4
